Source: Rummagene, which extracts columns of genes from supplementary tables. Genes are given as human symbols even where the study used another organism, and not in the table's order.

Genes (12): ARSA, ATG9B, BNIP3, CDKN1B, EVA1A, GAA, HSP90AA1, TGM2, TMEM74, TNF, TP73, ULK1
Column: bjc2013420a.nxml--Symbol
Caption: factor a (TNF) and tumour protein p73 (TP73) genes was observed in 5637 cells (**Table 1**)  Changes in gene expression induced by 20 μ M pazopanib in 5637 and J82 BC cellsATG9BBNIP3CDKN1BGAAHSP90AA1TNFTP73ARSATGM2FAM176ATMEM74ULK1

Paper: PMC3749583
